Paper: PMC12062134
Source: Rummagene, which extracts columns of genes from supplementary tables. Genes are given as human symbols even where the study used another organism, and not in the table's order.

Column: fphar-16-1581341.nxml-TABLE_1-Target_of_action
Genes (10): ADAM9, ARC, ATG14, ATG4B, DDIT4, MAP1LC3B, PARP1, PTEN, PTPN4, SIRT1

Column: fphar-16-1581341.nxml-TABLE_3-circRNA
Genes (5): ACR, HIPK2, HIPK3, PAN3, ZNF292
